Source: Rummagene, which extracts columns of genes from supplementary tables. Genes are given as human symbols even where the study used another organism, and not in the table's order.

Genes (6): SMAD2, HBEGF, PXN, SGK3, SOX4, USP9X
Column: JCMM-24-2392.nxml--Target_genes
Caption: pathological processes by interacting with their target mRNAs. Apart from the pathways described above, miR‐**2**  Targets of miR‐212 known to be involved in cancersUSP9XSOX4MnSODZO‐1SMAD2PXNMeCP2Lin28BSGK3HBEGF

Paper: PMC7028855
